Gene lists read by software from the paper's tables and supplementary files (Rummagene). Names were converted to human gene symbols, whatever the organism studied; row order is not kept.

Genes (5): IRAK1 IRAK4 MYD88 TLR9 TRAF6
Column: 430_2014_Article_370.pdf-2-Unnamed_5

Paper: PMC4305100
